Paper: PMC12333715
Gene lists read by software from the paper's tables and supplementary files (Rummagene). Names were converted to human gene symbols, whatever the organism studied; row order is not kept.

Column: hc9-8-e0510-s001.docx-6-Parent_Gene_Name
Genes (13): APOA2, APOC1, APOL1, BIN2, CALD1, CASS4, ECM1, KNG1, LRBA, PIGR, QSOX1, TUBB, VIM
